Source: Rummagene, which extracts columns of genes from supplementary tables. Genes are given as human symbols even where the study used another organism, and not in the table's order.

Genes (10): GAPDH, RPL13A, HPRT1, GSK3B, GHR, YWHAZ, ACTB, PPIA, B2M, IGF1
Column: ijms-18-01060.nxml--Gene_Symbol
Caption: ACTB primer pair that amplifies a 319 base pairs length sequence (Table 4 and **Table 5**)  Properties of RT-qPCR primers designed for the detection of potential reference genes and target genes in miceACTBR: yesB2MR: noGAPDHGHRGSK3BHPRT1IGF1PPIARN18SRPL13AYWHAZ

Genes (8): PPIA, HPRT1, ACTB, RPL13A, GSK3B, GAPDH, B2M, YWHAZ
Column: ijms-18-01060.nxml--Bestkeeper; ijms-18-01060.nxml--Unnamed_5; ijms-18-01060.nxml--Unnamed_7

Genes (6): B2M, GAPDH, GSK3B, PPIA, HPRT1, ACTB
Column: ijms-18-01060.nxml--Comparative_Δ

Paper: PMC5454972
